Paper: PMC12839896
Gene lists read by software from the paper's tables and supplementary files (Rummagene). Names were converted to human gene symbols, whatever the organism studied; row order is not kept.

Column: diagnostics-16-00245.nxml-Table_1-Gene
Genes (8): ALK, EGFR, KRAS, MET, OS9, PIK3CA, STK11, TP53
